Paper: PMC11617679
Source: Rummagene, which extracts columns of genes from supplementary tables. Genes are given as human symbols even where the study used another organism, and not in the table's order.

Column: mmc1.docx-0-Genes
Genes (9): PER3 BMAL1 PER2 BMAL2 CRY1 CRY2 GHR CLOCK GAPDH
